Paper: PMC9593055
Gene lists read by software from the paper's tables and supplementary files (Rummagene). Names were converted to human gene symbols, whatever the organism studied; row order is not kept.

Column: DataSheet_1.xlsx-Table_S2-Table_S2_The_top_20_differentially_expressed_genes_according_to_P_value
Caption: status, and family history. The detailed clinical information of the patients was listed in **Supplementary Table S1**  Click here for additional data file
Genes (13): HRH4 ANKRD1 CASP12 HABP2 TMIGD2 ABCA12 COMP ANGPT4 GPR87 SERPINB3 CDHR1 ITLN1 KRT16

Column: DataSheet_1.xlsx-Table_S3-Table_S3_List_of_300_m6A-regulated_genes_detected_by_joint_MeRIP-seq_and_RNA-seq
Caption: status, and family history. The detailed clinical information of the patients was listed in **Supplementary Table S1**  Click here for additional data file
Genes (283): GRAMD4 MAML3 PKIG SYTL2 SPOCK2 KCNK5 SEC24C LDLR SPIN3 HMGB3 FOS NXPE3 MGRN1 IFITM1 NDST1 EMP2 CFD MTCL3 ARHGEF19 COBL SOCS3 FRAS1 FIGNL1 RASSF7 ADARB1 ID1 KIF1C VGLL3 GPC3 ABCA13 CHD7 ANKEF1 LIMCH1 FAM107A CSRNP1 PDK4 DGCR2 SLC39A8 MMRN2 SPI1 CCBE1 PDZD2 MFAP4 SYT2 SPR MS4A7 ADAMTS4 SNRPA CAV1 WNT7B ABI3BP TXNRD1 NEBL TOX3 FOSL1 PRLR ARID5A CBY1 EEIG2 GPHRA LRRC24 CYTH2 CEACAM5 NSD2 BRIX1 GUCY1A2 CEACAM6 IRF1 GRK5 CD24 LCN2 ZHX2 SLX4IP INAVA PRKCZ KLF2 JAM2 CLASRP COL4A2 TEK TBX2 DLC1 AOC3 PCDH12 CXCL2 ETS1 CARD16 EID3 IPO13 DPT TULP3 FOSL2 FAABTP KLF4 KCNJ8 ACOX2 PGAP3 RHBDD1 BOK CCL2 KANK2 PCDHGA10 MYC GTPBP2 PEDS1 KLF11 ALB SLC27A3 COL5A2 OSBP2 BRINP1 NETO1 EMCN PDE4D NECTIN3 CGNL1 MSRB3 SCUBE3 CEMIP2 CSF3R VSIG4 TNFRSF21 TSPAN18 SDCBP TNS1 CRISPLD2 CES2 KDM6B EHD1 SLIT2 PLPP3 ERN2 CALCRL TOR1A HIF3A ELN PLEKHA6 COL6A3 VPS37B FZD1 CRTC3 CYFIP2 XRRA1 EDNRA INMT SYNE3 MLST8 NR4A3 LRFN3 SEC24D ANKRD1 HLA-C SMPDL3B CUL9 TBC1D24 BMP6 FILIP1 ANKRD36C ADIRF YIPF5 CYSLTR1 NOTCH1 MAF ZNF839 CTSE ABHD16A DIPK2B TBX3 BCHE ACE PTPN21 PNP VSIR ADAMTS1 RAMP3 CAVIN2 SOSTDC1 AQP9 BAIAP2L1 ARHGEF18 KMT5A DERL3 MERTK NAALADL2 AHDC1 RPP38 ATG101 TNFRSF1A EPHA2 MYO1E GALNT7 SPINT1 RSPO1 ARHGAP28 TRIM2 TAB1 HHLA2 MYADM PAQR7 LRRC15 ACAD8 MTO1 BAG2 PHKA1 TCF4 PODXL EGR1 NHS NUTF2 NCMAP PPARGC1A SLC25A25 EARS2 DMAC1 CLDN3 EFEMP1 SRPX2 BTNL9 PIAS3 POSTN MDM2 EHD2 GPSM1 PIGR ZNF146 DOP1A PDIA4 BRD1 LRRC32 EFCC1 DACH1 PHLDB2 VWF LAMP3 ADGRD1 PHACTR2 SLC16A7 ZNF304 SCN7A PLCE1 NPNT CLIC5 SBK1 SLC2A10 PDE5A SEMA3B NHSL2 C5AR1 EMP1 RGS2 ANKH EIF3F TPM2 KLF10 ACVRL1 CCN1 SLC11A1 NPR3 MXRA5 ZFYVE9 DOCK4 FRS2 RAB11FIP1 LHFPL6 SPP1 AKAP12 ZACN SCD C2orf81 TNXB COL10A1 RASSF8 ANAPC7 EGR3 FCGRT TMC6 CCN2 UTP11 DCN SRR NCKAP5 PPDPF BMF

Column: DataSheet_1.xlsx-Table_S3-Unnamed_2
Caption: status, and family history. The detailed clinical information of the patients was listed in **Supplementary Table S1**  Click here for additional data file
Genes (282): C5AR1 CES2 EHD1 ANKH FCGRT PHKA1 KMT5A PRKCZ GPSM1 MTO1 ZNF304 ARHGEF19 TXNRD1 FILIP1 ANKRD36C CCN1 PODXL ARHGAP28 PPDPF SPI1 RAB11FIP1 DCN MLST8 PCDHGA10 CYFIP2 LHFPL6 SPP1 BTNL9 LRFN3 DGCR2 KLF2 CEMIP2 SLC11A1 KCNJ8 SYNE3 DACH1 ACVRL1 INAVA RPP38 IRF1 CFD EMP2 SLC2A10 BAIAP2L1 TOR1A PRLR BRIX1 C2orf81 CD24 VPS37B CYTH2 CAVIN2 ZNF146 ACE MERTK NR4A3 UTP11 ARHGEF18 CEACAM5 TULP3 VSIR GPC3 AHDC1 PLEKHA6 ERN2 LCN2 GUCY1A2 HIF3A RSPO1 MYC GRAMD4 ACOX2 DOCK4 POSTN GRK5 COBL NETO1 EFEMP1 CGNL1 KCNK5 PIAS3 PHACTR2 FAM107A EMCN MSRB3 SRPX2 TNS1 TEK DPT PIGR ABHD16A PDIA4 LDLR BRD1 EGR3 SYTL2 COL6A3 PNP CEACAM6 SOSTDC1 ALB MGRN1 SRR SEMA3B NUTF2 VSIG4 ADGRD1 PHLDB2 EHD2 SEC24D TRIM2 KANK2 CRISPLD2 ADIRF IFITM1 VGLL3 MXRA5 CYSLTR1 NPR3 MDM2 CRTC3 TNFRSF21 BCHE MS4A7 RAMP3 CLASRP INMT PDZD2 PLCE1 ID1 RGS2 HHLA2 AQP9 CCN2 BAG2 HMGB3 SLC25A25 NSD2 COL5A2 PLPP3 CAV1 MAF OSBP2 CCL2 RASSF7 ZACN CUL9 NEBL ZNF839 ADARB1 SPINT1 JAM2 PEDS1 PDE4D SLX4IP VWF EFCC1 TAB1 TCF4 SEC24C TBX2 SYT2 AKAP12 GALNT7 CLIC5 MYO1E TOX3 GTPBP2 PTPN21 PDK4 PDE5A FAABTP SBK1 NHSL2 TNFRSF1A ADAMTS1 CALCRL KDM6B EID3 SNRPA LRRC24 TBC1D24 EPHA2 ABCA13 LIMCH1 KLF11 PCDH12 MAML3 BMF FIGNL1 SPIN3 WNT7B TPM2 MMRN2 EEIG2 ANAPC7 EDNRA LRRC32 SLC27A3 NOTCH1 NCMAP FOS ABI3BP DLC1 XRRA1 NCKAP5 GPHRA TBX3 SCUBE3 KLF4 SLC16A7 BMP6 LAMP3 SCD BRINP1 IPO13 DMAC1 CBY1 FRAS1 DERL3 SOCS3 YIPF5 CTSE ZHX2 ANKEF1 RHBDD1 SMPDL3B FZD1 LRRC15 MFAP4 PAQR7 CCBE1 EMP1 SCN7A COL4A2 FOSL1 FOSL2 ARID5A KIF1C BOK DOP1A PPARGC1A EARS2 SPOCK2 ADAMTS4 SPR TSPAN18 COL10A1 CHD7 CXCL2 SDCBP TNXB AOC3 EIF3F EGR1 ELN CSRNP1 ZFYVE9 NPNT PKIG PGAP3 ATG101 NAALADL2 DIPK2B ANKRD1 CARD16 ACAD8 CSF3R NDST1 FRS2 HLA-C ETS1 NECTIN3 NHS MYADM CLDN3 MTCL3 KLF10 NXPE3 SLIT2 RASSF8 SLC39A8

Column: DataSheet_1.xlsx-Table_S4-Table_S4_List_of_15_m6A-PPS_genes
Caption: status, and family history. The detailed clinical information of the patients was listed in **Supplementary Table S1**  Click here for additional data file
Genes (14): AKAP12 DOP1A ABHD16A FOSL1 TNS1 MS4A7 KLF10 TXNRD1 PRLR DOCK4 MFAP4 NAALADL2 NCKAP5 TRIM2
